Paper: PMC10815927
Source: Rummagene, which extracts columns of genes from supplementary tables. Genes are given as human symbols even where the study used another organism, and not in the table's order.

Column: ijms-25-00962.nxml-Table_2-Type_TLR; ijms-25-00962.nxml-Table_3-Type_TLR
Genes (10): TLR1, TLR7, TLR5, TLR3, TLR9, TLR6, TLR2, TLR8, TLR10, TLR4
